Paper: PMC11519471
Gene lists read by software from the paper's tables and supplementary files (Rummagene). Names were converted to human gene symbols, whatever the organism studied; row order is not kept.

Column: 42004_2024_1328_MOESM2_ESM.pdf-0-Unnamed_0
Genes (5): MAPK8, CDK2, MCL1, TYK2, BACE1
